Paper: PMC10831947
Source: Rummagene, which extracts columns of genes from supplementary tables. Genes are given as human symbols even where the study used another organism, and not in the table's order.

Column: mmc2.xlsx-Data_Analyses-Unnamed_52
Genes (16): COL18A1 COL1A2 COL2A1 COL4A1 MFAP2 FN1 FBN2 COL3A1 TGFBI COL4A2 SERPINH1 COL5A2 COL1A1 HSPG2 EMILIN1 FBN1

Column: mmc3.xlsx-Data_Analyses_-_Static-Unnamed_26
Genes (42): COL5A2 COL9A3 EMILIN1 HSPG2 COL9A1 COL6A1 MFAP2 TNC HAPLN1 COL9A2 BGN ANXA6 GPC1 COL3A1 COL4A2 EMILIN3 THBS1 ANXA2 VCAN LMAN1 LAMB1 FN1 LAMC1 MATN4 POSTN COL11A1 COL2A1 COL11A2 MATN1 NID2 FBN1 COL12A1 GPC4 COL5A1 COL6A2 COL1A2 SERPINH1 TGFBI COL1A1 COL4A1 COL6A3 FBN2

Column: mmc3.xlsx-Data_Analyses_-_Static-Unnamed_30
Genes (50): COL1A1 COL2A1 COMP COL9A1 TGFBI COL5A2 CHAD BGN FN1 ASPN EMILIN1 COL11A1 HAPLN1 LMAN1 POSTN SERPINH1 TNC ANXA6 FBN1 COL9A3 COL4A1 MFAP2 LAMB1 COL5A1 LAMC1 LUM MATN1 COL6A2 DCN COL12A1 HSPG2 NID2 COL1A2 FBN2 COL6A6 ANXA5 COL3A1 MATN3 COL6A1 COL4A2 COL11A2 COL6A3 COL9A2 FGA COL10A1 COL15A1 ACAN ANXA2 THBS1 TGM2
